Paper: PMC11772589 (part 1 of 2)
Gene lists read by software from the paper's tables and supplementary files (Rummagene). Names were converted to human gene symbols, whatever the organism studied; row order is not kept.

Column: 41467_2025_55900_MOESM4_ESM.xlsx-Table_S1_eQTLs_filtered_to_capt-HGNC
Genes (1057): YIF1B, CYP2S1, THBS1, MGLL, SLC6A12, DNAJB1, TGFBRAP1, WWP2, VAMP8, RAB21, RAB24, FPR3, PFDN1, OPA3, CITED2, CAPNS1, EML4, SLC29A3, NAPRT, NFATC2IP, NET1, REEP5, MAPK3, CPVL, SESN3, ATP6V1E1, ASNS, TSEN2, GRB2, CHST2, PAQR8, PIGF, TSPAN4, NKG7, FBXO33, SIPA1L2, BAIAP2, PEX7, RNF144B, CBX3, SHKBP1, ELAC1, E2F3, MPP7, IRAG1, PSTPIP1, ERC1, UBA52, STX8, ANGEL1, SLC45A4, OAT, SAYSD1, RAB38, DUSP28, FZD2, ALDH1A1, DENND1A, CPAMD8, BCAT2, THEMIS2, YIPF1, EDEM2, PCNT, NRROS, UBXN11, ZNF354A, ANKRD16, SRC, SLC12A9, PDHX, WRNIP1, VEGFA, TSHZ3, SFTPD, FUCA2, DAGLA, CCT6B, TNPO3, YBX3, LPL, DOP1B, PTOV1, METTL26, SH3PXD2A, NAAA, GLCE, PLXNA1, SERPINB1, HDDC2, PCK2, LARP7, RNF14, RAB20, MGAT4A, RNASE2, SLC66A2, LIAT1, WHAMM, RMND5A, NME2, GTF2H1, DEF8, GSTT1, CAPG, OSBPL2, YBEY, RAD50, TMED10, ARL6IP5, ARHGEF10, ADM, BCAT1, SFT2D1, IDUA, LRPPRC, ASCC2, EIF4E2, CDC23, ABHD2, SP100, PADI4, LAMP1, VAMP1, PPP2R2D, KCNMB1, MEGF9, TPP2, UPF3A, FCRLB, TOB1, TMEM127, PLBD1, RNASE3, CSRP1, RIOK2, GADD45G, EIF4A3, NAPSA, TFDP1, PNP, PIGZ, SUMF1, ECI2, DCUN1D3, MTMR3, INTS8, MRPL55, WIPI2, PHYH, ARK2N, CD209, PDE7A, MAP6D1, GCH1, YWHAG, QKI, WWOX, SCARB1, GNA13, ALPK1, CD79B, CAMKMT, SOX15, NAP1L4, CLTB, THOP1, RPL17, VAPA, KL, EEF2KMT, MAPK9, FCER1G, PLOD1, SLC2A5, TRIP11, CPNE3, ZNF514, CD1E, NUDT2, NCOR1, FEM1C, AIMP2, MCUR1, FZD1, THYN1, ACVR1B, PLAAT3, CALCRL, SRP19, MTAP, FDFT1, TCIRG1, APMAP, UVRAG, ZMYND8, CHMP6, STK32B, ACTA2, LEPROT, CCL23, FIG4, FAM50B, NDRG1, EPC1, DPYD, CETP, PANK2, GLB1, CCT2, AASDHPPT, VAV3, FAM110B, LHFPL6, LNPK, PPA1, ZDHHC7, RASD1, RFC3, TBC1D7, SEPHS1, PAOX, ERCC8, RXYLT1, LTA4H, CEP19, GPR137B, LXN, HES4, MIF, SEMA4A, ATP1B1, PTK2B, LST1, CAMK2D, AMFR, CALCOCO2, KCTD15, TTC27, RBM33, PPARG, ZNF493, NRP1, MAPK14, MTRF1L, EIF3K, BBS2, KIF13B, UBR3, DPY30, SULT1A1, PCCB, SNX21, ATP5PO, NAGK, TPM1, SHLD1, SLC35F2, KCNMA1, TNFAIP8, LAMTOR1, GNLY, SLC2A9, ARL2BP, GCN1, DUSP18, MCUB, HNRNPH1, ITPR3, CPED1, CD36, CEP20, SLC35E3, SEC16A, ARHGAP22, XKR8, IPCEF1, CDK5RAP3, MDFIC, IPO7, CTSS, TMEM230, INVS, RPL13A, ACKR3, CMKLR1, STOML1, SWAP70, ICAM2, TRAPPC5, CSE1L, OSCAR, MTSS1, SNTB2, TP53I3, CSNK1G3, MCOLN2, HAUS4, ZYG11B, RETREG1, ANGEL2, GIMAP6, DHX38, UTP25, CHRAC1, SRXN1, PHTF1, ST8SIA4, SPNS1, ISCA2, RRP7A, TCP11L2, SPSB1, L3MBTL3, HLA-DOB, ANPEP, BST1, TSEN54, CHCHD5, VWA5A, TM6SF1, RNGTT, USF1, TCFL5, EXT2, FCHO2, FSCN1, DCP2, GRAMD4, CEP85L, VNN1, SGK1, LAMB2, SEC23B, BBS12, RUSC2, RCSD1, PGA5, TYMP, MR1, MED19, ENTPD1, REEP3, FAAP20, CLDN23, NLRC5, OLFM1, DHRS4, CHMP4A, CLMB, CCR2, DAP, CGAS, IRAG2, SUSD1, TRIP6, FDX1, MTRR, MANBAL, NUAK2, NUMB, DAPK1, PRDM4, VIM, OSTF1, USP15, CLEC4D, APOBR, TMED3, RCAN3, SLC67A1, PCED1B, DCXR, APOL2, NFKBIZ, TMEM144, ADCY9, IL1RN, SGCB, RIMS3, GORAB, SLC2A8, MACROH2A2, ZNF503, PRR5, CERKL, FCGR2B, PEMT, PGPEP1, LYPLAL1, IGFBP7, MADD, FLOT1, GFPT1, PAFAH1B1, ITPR2, FAN1, P2RX4, B3GNT5, GIMAP7, CLEC1A, CCL2, SLC36A1, MLLT10, NR1D2, CSTA, ADCK1, CPD, WDSUB1, LIX1L, THEM6, CRIPT, AP1G1, DDX18, SSBP1, ADSS2, VAMP5, CRAT, NPHP3, EAF2, MBOAT7, SLC47A1, CAST, DTD1, FBXL5, ING1, NGLY1, P2RX7, IRAK2, E2F6, ELMO1, LPAR1, BTBD1, B3GLCT, TMEM109, VGLL4, SLC25A19, SLC1A4, RABEPK, IFITM3, SMARCAD1, PHF1, OPTN, GSK3B, GOLM1, SYK, ARHGAP24, TPGS1, NCF1, CFAP119, SLC38A10, AXIN1, GDI2, RASSF4, PSMD2, PELI1, BET1L, CDV3, KDM1A, AIP, HSPA1B, CCND2, CEPT1, PLGRKT, HPSE, IFITM2, CDCA7L, FCGR2A, MPST, CORO2A, EZR, BRI3BP, LRRCC1, RPL27, ARL14EP, BMP2K, WFS1, PSMD9, COQ2, IER3, IFT38, TOMM20, ZNF641, TIAM1, C16orf86, SPI1, LCP1, NDUFB5, SERPINB10, LASP1, MLEC, EHD4, ATOH8, NUDT16, ABCC4, DTNBP1, IKBIP, ZDHHC14, NCAPG2, SYNGR1, MAPKAP1, AK2, MTIF3, FKBP1A, DNAJC8, PAPSS1, SKIC2, PMP22, LILRA3, CAPZA2, MIX23, CHD7, MSI2, RASSF7, RBM47, ARL1, PTGER4, LIG3, ECE2, MFGE8, FBXW2, GBP5, EID2, SH3RF1, RAP2A, MEF2C, MPZL1, ZCRB1, SELENOW, TST, SDCCAG8, DRAP1, GGPS1, MAP4K4, LTB4R, ABCF1, AK3, ISOC1, TRAM2, MAN2B2, LILRA2, GPRC5C, LILRB2, RNF40, ARRDC5, SLC10A7, ETV6, HSH2D, ETFB, SHROOM1, TMEM70, VCL, SZRD1, SIN3B, RIN3, TUBA1A, CDC42BPB, COG6, TBCE, ALOX5, COPG1, APCDD1, CNRIP1, IAH1, LPIN1, TNFRSF21, RERE, NIBAN1, PSMD3, FAM185A, HIP1, HSD17B11, SLC25A37, FAM162A, ATXN3, BRPF3, TIRAP, HNMT, KLF11, ADO, TFPT, CLK4, ZNF518B, ALCAM, MSH6, ABR, CDC26, GPAM, TYW2, ERP27, ZKSCAN3, ADAMTSL4, AKR7A3, COG2, GSTM4, RPS6KA2, NSF, GEMIN4, BPI, OGDH, CDCA7, ZSCAN18, PLEKHF2, PID1, VMO1, DGCR8, PEA15, FTH1, ACOT11, IFNGR1, TMEM150A, DENND4C, ANXA11, PCGF6, MRPS35, NICN1, TSEN15, ARFIP1, SLC75A1, ZSCAN2, DDX47, CDKN2AIP, WDR45B, LITAF, ACO1, SLC25A26, ATP2C1, LRIG1, LSMEM1, HDAC4, RPS26, PIGC, BARD1, SVIL, MAT2A, ARHGEF3, MRS2, SLC49A3, FLVCR2, IL10RB, FLNB, HMOX1, OVGP1, RAB10, DDAH2, MCTP1, DPEP3, FBH1, RINL, CDK13, SRGN, MAP3K8, MAGEF1, CELF2, FCN1, UGP2, VPS41, MRM3, MYOF, YWHAQ, NFATC1, GMPPB, ZNF331, RSL24D1, GBE1, ADGRE2, LAMTOR5, ASB1, ANKDD1A, UBE2Z, ATL3, GAA, CLIC4, YWHAH, APBB3, CEP152, CLEC4G, ZNF586, GOLGA8B, SLC20A1, ADGRA2, MMP9, HDHD5, MARCKS, RNF8, HSD3B7, VSTM1, PCNX4, SRPRB, SSBP3, FCER2, PRICKLE1, TMEM51, SLC22A15, SFMBT1, HECA, OTOF, KYNU, MAF, F11R, ANXA1, MCEE, FIBP, CTSG, ATP6V1B2, GNA15, CLIP4, ASCL2, FMO4, NIT2, DDR1, HEXB, ACCS, CAMK1D, DRAM2, ZNF362, CYB5R2, AP4E1, ABCF2, IRF2BP2, SH3BGRL3, RAC1, MTMR11, ARHGAP31, UQCRQ, COLEC12, GYPC, HOXB2, LMAN1, PRMT6, ATRN, TLR5, EXOC4, HSBP1, NOMO3, CHLSN, PIK3CB, MLKL, TMX1, NDUFC1, ARMC7, DPH2, KCNK13, LTN1, REXO4, ST6GALNAC2, ZFP36L2, ADAP1, CLEC10A, ZNF431, FBXO4, ZNF613, MCOLN1, DGUOK, ZDHHC17, LSM6, RYK, KLHL8, TMEM176A, NIPSNAP2, DUSP10, CHRNA2, SRGAP3, CARD8, NFE2L3, AHR, SAMD4A, CMTM7, PKP4, CAMK2G, BMPR2, CHST13, CD1C, SARM1, ARHGAP15, TRAPPC9, SMYD3, ASGR1, SLC25A29, MYBPH, PLBD2, CITED4, TMTC1, SQOR, SETMAR, NR2C1, ITGB5, CD9, NR2F6, CD48, GSTM1, PDXP, RPS6KA4, DDX17, AKR7A2, EIF2B1, TMEM192, VPS26B, FLCN, SMYD4, BAMBI, EXOSC9, DNAJA4, ARSB, CTBS, CTNS, SSR1, SIGMAR1, CYB5R3, ZNF593, C9orf72, ST6GALNAC3, TMEM71, PHF11, SPATA13, SYNJ2, HCK, NRG1, RILPL2, NDEL1, NUDT5, CSGALNACT1, DUSP5, DNAAF11, SLC2A3, MGMT, TBC1D4, USP39, HM13, C6orf120, ASGR2, RAB18, NSL1, LRRK2, PTER, TRIM8, GINS3, DNAJC19, DHRS12, ZG16B, GABARAPL1, SFT2D3, CCDC28A, ARPC5L, C1orf115, MICU1, LMF2, FRAT1, C1QB, SEMA3C, ECHDC1, ZFP91, YY1AP1, TMEM158, FBN2, WDFY2, FUCA1, FERRY3, SEL1L3, SLC1A5, ADAT1, CLEC7A, FSTL3, IQCB1, DHRS7, SSR3, RFLNB, EXOSC3, NRBP2, SLC2A14, DUT, CDKAL1, DHTKD1, ST6GAL1, PRRC1, URGCP, CELA1, PNPO, POLR2D, PARP10, EBAG9, IMMP2L, CD82, TLE5, DENND3, ETFDH, BCKDHB, NME7, CALML4, PRKD2, ZNF480, SNAP29, ACP3, LRPAP1, CX3CR1, FAIM, CYFIP2, ARL5A, CNST, TMEM177, CC2D1B, SERPINB2, TMEM176B, CD81, CYP1B1, INF2, PSMB3, COG4, TAPBP, POLR3K, PTK2, CD86, SULF2, IREB2, POLR2J3, ABCC1, TBXAS1, NOXA1, BCL2L11, NFU1, TOM1L2, RAB11FIP4, AFF3, CHCHD3, SMIM14, STEAP3, CENPK, SUCLG2, CEBPB, ASPHD2, SERPINB8, UPK3A, FADS1, ACTR2, RC3H2, NDRG3, MED22, DPAGT1, SRPK1, TGFA, MOB3A, COA1, PEDS1, TOP3B, TMEM121B, P2RY2, ELOVL5, LARP4B, TPK1, CTSC, PRIM1, SIGLEC7, BRD7, PRMT2, DCAF12, CYP4F22, GASK1B, MSR1, PTPRE, PIGN, KNTC1, NUDT22, ATP9B, PPP2R5A, NFXL1, FGD6, DAB2, TRAF3IP3, RDH13, NINJ2, GLRX, ATP5IF1, TSPAN9, GTF2B, MAVS, GATC, NCAPD3, VRK2, ATP2A3, NEK1, HIBADH, GPR183, ID2, GALC, FGGY, LHPP, TSPAN31, NOPCHAP1, ZNF626, RBM23, BIN1, GPRIN3, ME1, CBX5, MAP3K20, MRFAP1L1, EFTUD2, PIAS4, GOT2, MAP7, BCCIP, CAVIN3, ABAT, EIF4E3, ATP13A2, GBA1, ARHGAP32, RUNX3, CACNA2D3, NTSR1, ZZEF1, MYOM1, PWP1, NIPAL3, PIGK, FXYD5, CAPZB, COQ9, AGPAT5, EXT1, VPS37C, SLC7A5, MS4A6A, GNG7, CPQ, RALBP1, CRISPLD2, TRIM24, PAM, CD68, ERCC2, PDE8B, FBXL17, RNASE6, SDF4, TRPC4AP, CD1B, GLMP, PAG1, KANK1, RPF2, SEMA4D, GPR160, C21orf91, PSEN1, CDC123, MPC1, SPTSSA, FARSA, SLC4A7, PAPLN, IFNGR2, HBEGF, ABCB9, CTSB, PSTPIP2, CCNYL1

Column: 41467_2025_55900_MOESM4_ESM.xlsx-Table_S1_eQTLs_filtered_to_capt-Ensembl_Gene_ID
Genes (1062): SFMBT1, SDCCAG8, PRRC1, KLHL8, MAVS, MAPK3, TSHZ3, ETV6, HDHD5, CETP, MPC1, HSPA1B, RILPL2, RPL13A, PGA4, MYOF, SPNS1, NUMB, AP4E1, CFAP119, ERC1, CLEC7A, CAPZB, HCK, BTBD1, SZRD1, NSF, GOLGA8A, ATRN, ARHGAP22, ADCK1, TMEM109, GADD45G, LTA4H, VPS26B, ELAC1, SEMA3C, EXT2, PIK3CB, ZNF593, NFXL1, SLC35E3, IFT38, DCXR, LTN1, LYPLAL1, GLB1, VAMP5, ERP27, CLEC10A, CCND2, TRIP6, LBHD1, NUAK2, CDKAL1, USF1, RIN3, CELA1, PEA15, SETMAR, DAB2, TMED3, ASCC2, GIMAP6, PHYH, RAB18, YWHAG, IRAG2, HIBADH, SULT1A1, GSTM1, PSTPIP2, NDRG3, TOM1L2, KCTD15, GAA, TMEM176A, PAM, BAMBI, PCED1B, RPL17, NIT2, ARL6IP5, DAPK1, COQ9, EFTUD2, MED19, SLC20A1, GCN1, SLC22A15, CTSC, MYBPH, AXIN1, DCP2, PTPRE, BBS2, FZD2, PAG1, TCIRG1, PTOV1, ARL5A, VWA5A, VAMP8, LPAR1, SCLY, COG6, CDCA7, WDR45B, ARPIN, GDI2, BRI3BP, PCNX4, RNASE6, TSEN15, SSR1, CLIC4, TSPAN4, PFDN1, TSPAN9, EXOC4, IFNGR1, CAMK1D, AP3S2, TMX1, NEK1, HNMT, SGCB, CAPNS1, LST1, ARK2N, FBXO33, SPI1, RYK, TUBA1A, MED22, GLCE, SLC25A29, PLBD2, SH3BP1, IRAK2, GINS3, MTIF3, LRPPRC, ALPK1, ANKRD16, SLC49A3, MCTP1, SLC29A3, IMMP2L, MTPN, NDRG1, YY1AP1, ME1, LSM6, CCT2, CD48, CELF2, PTGER4, ARL14EP, CCDC28A, RAB20, NDUFB5, LSMEM1, FCHO2, TFDP1, RPS6KA2, CD68, EHD4, ADM, TCP11L2, CDV3, SPATA13, FSTL3, NOMO3, EIF3K, ZZEF1, SLC25A26, ARL1, MLEC, RAP2A, HPSE, E2F6, DNAAF11, PRIM1, CLEC4D, IAH1, LRPAP1, COA1, LHFPL6, PCNT, ABAT, LILRB2, MRPS35, PELI1, CAMK2D, TST, CYP4F22, RERE, CAPG, STX8, SSR3, PEMT, CHLSN, TOP3B, VRK2, FCRLB, ZNF518B, RNF144B, RNF40, TMTC1, RAB5IF, GYPC, CHD7, NME1-NME2, FLCN, GNG7, ZMYND8, F11R, TM9SF1, MAP6D1, WWP2, CDC123, EIF4A3, TPP2, CLEC1A, RPS26, FAN1, SGK1, DAP, MGMT, TRAPPC9, NFKBIZ, P2RX4, CCR2, YBX3, RUNX3, FRAT1, RAC1, CD209, SQOR, EIF4E3, MTSS1, TGFBRAP1, CC2D1B, IRF2BP2, CEP152, BCL2L11, KANK1, AHR, VIM, CYP1B1, MTAP, MTARC1, ITPR2, COG2, ACKR3, NTSR1, TLE5, CHRNA2, CDCA7L, UPF3A, CLDN23, TRPC4AP, SAYSD1, CSGALNACT1, ATP6V1B2, SEMA4D, COPG1, RC3H2, DHRS7, NUDT22, NR1D2, SIGMAR1, GPR160, INTS8, ADAT1, REXO4, ADGRA2, CTBS, STK32B, SIGLEC7, ANXA11, GIMAP7, ADSS2, IFITM2, DCUN1D3, CYB5R2, GABARAPL1, C16orf86, SLC2A9, NIBAN1, MAP7, SLC45A4, SH3BGRL3, HBEGF, PID1, CPQ, SESN3, MPZL1, NINJ2, FCGR2A, FGD6, E2F3, INVS, SFTPD, CDK5RAP3, TNPO3, SLC4A7, DHRS12, VGLL4, CHST2, SEMA4A, FTH1, SVIL, CLMB, SLC2A3, ARL2BP, MACROH2A2, FIG4, LHPP, ZNF362, PDHX, OSTF1, HDDC2, LXN, PADI4, EIF2B1, SLC75A1, CITED4, LIG3, VCL, BBS12, RPF2, RXYLT1, ARMC7, ATP2C1, FDFT1, SERPINB8, GCH1, CYFIP2, PHTF1, ATXN3, FBXW2, PHF1, THOP1, DUSP10, NAAA, ZFP91, BCCIP, MGLL, LMAN1, SRC, PGPEP1, APBB3, FBXO4, TSEN54, NDUFC1, ZNF626, CPAMD8, RBM23, ARFIP1, PCGF6, CPD, DNAJC19, EBAG9, P2RX7, TMEM121B, CHMP6, CEBPB, EML4, DRAM2, CAPZA2, VPS41, ARHGEF3, SLC36A1, ABCC4, CD1B, OLFM1, FXYD5, CITED2, CNRIP1, CD36, ACO1, NME7, ST8SIA4, ARSB, YBEY, ABCF2, L3MBTL3, GPAT3, YWHAH, RALBP1, SSBP1, SRPRB, SH3RF1, CCL2, BRD7, WRNIP1, TYMP, BARD1, PAPLN, SLC47A1, IPCEF1, PLGLB1, SHROOM1, OTOF, CHRAC1, ADGRE2, OPTN, SFT2D3, MAPK14, POLR2D, ENTPD1, C1QB, NLRC5, RFLNB, MANBAL, UPK3A, TTC27, RASSF7, TP53I3, NIPSNAP2, GBE1, BET1L, DDR1, MYOM1, MBOAT7, MCEE, DUSP18, TPGS1, LEPR, WHAMM, DGUOK, TIAM1, DPYD, GPR183, ANXA1, SEPTIN4, CD82, SHKBP1, MAP3K8, ICAM2, MLKL, GGPS1, ZSCAN2, DNAJA4, TOB1, IRAG1, DDX47, PEDS1-UBE2V1, CD1E, NUDT16, MTRF1L, DUSP5, IL10RB, SEC16A, DHRS4, GOLM1, RCAN3, APOBR, MR1, CRAT, RFC3, ZNF431, IL1RN, MPP7, PIGX, CORO2A, FKBP1A, FLOT1, ZG16B, SPSB1, FPR3, OSCAR, DTNBP1, NOXA1, SNX21, SNAP29, MRFAP1L1, BRPF3, IFNGR2, USP39, VMO1, DCAF12, RNF14, GLRX, UQCRQ, PKP4, CBX3, LRRK2, ARHGAP31, TAPBP, CLIP4, CALCRL, NRBP2, MTMR11, CD81, DHX38, SNTB2, ZNF641, PRMT2, HSH2D, ABR, VAPA, TRIP11, ZDHHC17, PMP22, ZNF503, TFPT, LAMB2, MMP9, CPVL, ATP5PO, MLLT10, AK2, OSBPL2, RNF5, ABCC1, SIPA1L2, EXOSC3, NCAPD3, NIPAL3, SLC25A19, FSCN1, COQ2, GBA1, KL, RAB11FIP4, NICN1, YWHAQ, MGAT4A, HAUS4, CHST13, AP1G1, TIRAP, OPA3, AIMP2, PAFAH1B1, ASCL2, PSMD3, C1orf115, NCOR1, BCAT2, ZYG11B, TMEM71, BCAT1, ZNF354A, EAF2, ERCC8, MCUB, SOX15, ZCRB1, NDEL1, TRIM24, SAMD4A, CPNE3, PIGC, PIAS4, SLC10A7, B3GNT5, PLOD1, PRDM4, GPR137B, SKIC2, SNRPN, CMKLR1, FAIM, VAMP1, B3GLCT, GNA13, TSEN2, PAQR8, SLC66A2, PARP10, POLR3K, EID2, DDAH2, MRM3, ACVR1B, ARHGAP8, CDK13, SDF4, LPIN1, ADAMTSL4, CSTA, BIN1, REEP5, REEP3, OAT, DNAJC8, FGGY, PSEN1, TMEM70, DAGLA, PDE7A, LRRCC1, ANGEL1, MAPK9, LAMP1, AASDHPPT, SULF2, DENND3, HSD3B7, EDEM2, DUSP28, CALML4, MS4A6A, CSNK1G3, HOXB2, HMOX1, ATP13A2, ANPEP, SLC38A10, CD79B, CRIPT, RBM47, LITAF, SLC2A5, SLC6A12, PSTPIP1, SLC12A9, CTNS, LARP7, ITPR3, ALCAM, ATP5IF1, UBE2Z, CCNYL1, C6orf120, FAM185A, WDSUB1, ZNF480, VPS37C, RASSF4, ABCF1, HM13, MEF2C, SLC1A4, NPHP3, TRAF3IP3, ANGEL2, PPA1, ISOC1, SLC7A5, PSMD9, MSI2, GFPT1, DPY30, THBS1, CNST, CAMKMT, NR2F6, CEP20, KLF11, DTD1, ASGR1, CTSG, CX3CR1, MCUR1, KNTC1, AKR7A3, FCER1G, PTK2B, APCDD1, KCNMB1, TMEM51, EXOSC9, KYNU, TMEM158, UBA52, ASB1, RRP7A, DOP1B, NUDT5, CPED1, ZNF493, EEF2KMT, PLAAT3, LMF2, CD1C, FLVCR2, FADS1, ARHGAP32, SYNJ2, ASPHD2, PLBD1, HECA, GBP5, UVRAG, ING1, FIBP, MADD, GRB2, GALC, PPARG, NUDT2, TMEM230, KCNMA1, SLC25A37, TSPAN31, METTL26, RETREG1, FCN1, PIGK, SARM1, FBXL17, ADO, HIP1, SLC2A14, ZNF613, PLGRKT, RIMS3, CAMK2G, HNRNPH1, ACP3, NFATC1, CLTB, USP15, MRPL55, MOB3A, TMEM192, YIF1B, ST6GALNAC3, ARPC5L, ABHD2, NAPSA, EIF2B5, LTB4R, RABEPK, PPP2R5A, DPAGT1, DDX17, GTF2B, NOPCHAP1, HES4, EXT1, POC1B, EZR, OGDH, CENPK, LIAT1, RDH13, RBM33, TRAM2, GOT2, FBXL5, THYN1, RPL27, INF2, CD86, MTMR3, MPST, NGLY1, PIGF, DPH2, MAP4K4, THADA, TMEM177, LILRB1, LAMTOR5, CDC23, SUCLG2, FCGR2B, HEXB, DUT, THEM6, CLEC4G, CRISPLD2, MRS2, WWOX, NCF1, TMEM176B, WIPI2, ZDHHC14, BAIAP2, MICU1, RIOK2, TPM1, SRP19, HDAC4, PCCB, UBXN11, AFF3, ARHGAP15, DPEP3, VAV3, MAPKAP1, TCFL5, RNGTT, LASP1, PRMT6, SHLD1, BCKDHB, FAM50B, UTP25, PAOX, GNA15, ZDHHC7, CLK4, CD9, NFU1, LRIG1, KCNK13, COLEC12, DHTKD1, CACNA2D3, SCARB1, GPAM, GASK1B, FAAP20, TMEM144, ACTR2, IPO7, STEAP3, MCOLN1, AMFR, YIPF1, ELOVL5, GPRC5C, C21orf91, PRICKLE1, NET1, RPS6KA4, MTRR, ETFB, GIMAP5, THEMIS2, SRGAP3, UGP2, PEX7, CDC26, RAD50, MAGEF1, RUSC2, DDX18, ANKDD1A, DEF8, SH3PXD2A, ATL3, PWP1, MSH6, ISCA2, SSBP3, SLC35F2, EPC1, C9orf72, UBR3, NKG7, ACCS, SP100, RINL, SWAP70, PTK2, CARD8, CHCHD5, TBC1D4, PLEKHF2, MAP3K20, ERCC2, SUSD1, ECHDC1, TRAPPC5, ZNF547, DENND4C, TYW2, LARP4B, CTSB, DNAJB1, SIN3B, WFS1, PHF11, NRP1, QKI, ARHGAP24, FAM110B, MSR1, SERPINB10, TNFAIP8, HSD17B11, GTF2H1, LAMTOR1, WDFY2, PNP, RAB38, IREB2, HLA-DOB, ITGB5, RMND5A, CASP1, STOML1, NPIPB13, CYB5R3, CGAS, RAB10, TRIM8, CEPT1, CALCOCO2, NSL1, CDKN2AIP, ETFDH, TMED10, CYP2S1, XKR8, DENND1A, IGFBP7, SMYD4, RAB24, GSTM4, LPL, ATP1B1, TBXAS1, PTER, TM6SF1, LNPK, PAPSS1, CBX5, SERPINB1, PDE8B, ATOH8, NAP1L4, SMARCAD1, CERKL, RSL24D1, FCER2, SEC23B, TOMM20, BST1, CEP19, CCT6B, ZNF514, MFGE8, IFITM3, CDC42BPB, ASNS, SLC2A8, MEGF9, CEP85L, GPRIN3, RCSD1, NFE2L3, RNASE3, OVGP1, ST6GALNAC2, URGCP, RASD1, ZNF586, MDFIC, SMIM14, NAGK, FERRY3, FDX1, GRAMD4, SYNGR1, TMEM127, GEMIN4, GMPPB, PANK2, ARRDC5, AKR7A2, AGPAT5, AIP, ELMO1, MAN2B2, SPTSSA, RNF8, CSRP1, P2RY2, GSK3B, SERPINB2, DGCR8, SUMF1, TPK1, TNFRSF21, GNLY, AK3, ST6GAL1, CTSS, ZSCAN18, SRPK1, ID2, CHCHD3, SLC1A5, IDUA, ACOT11, GORAB, ACTA2, IQCB1, APOL2, TGFA, NAPRT, PCK2, ALDH1A1, CSE1L, ARHGEF10, RNASE2, ATP9B, CAST, FMO4, LCP1, VEGFA, NR2C1, BMP2K, CMTM7, KDM1A, ZNF331, PIGZ, FBH1, ATP2A3, DRAP1, IER3, KIF13B, MIF, IKBIP, APMAP, PIGN, ASGR2, SMYD3, SRGN, ZKSCAN3, SEPHS1, ALOX5, VNN1, PLXNA1, FZD1, NRG1, BPI, FUCA2, TMEM150A, MAT2A, ATP6V1E1, FAM162A, SYK, ADCY9, COG4, SLC67A1, NFATC2IP, MAF, MCOLN2, MIX23, CAVIN3, FBN2, ADAP1, BMPR2, SFT2D1, FLNB, GLMP, ECI2, PRKD2, PNPO, TLR5, RAB21, HSBP1, VSTM1, ABCB9, FUCA1, SEL1L3, FEM1C, SELENOW, EIF4E2, FARSA, NCAPG2, PPP2R2D

Column: 41467_2025_55900_MOESM10_ESM.xlsx-A_Contact_eQTLs_99_CI-ENSG_ID; 41467_2025_55900_MOESM10_ESM.xlsx-A_Contact_eQTLs_99_CI-Gene
Genes (9): NFE2L3, PCK2, NAAA, TFPT, KCNK13, PTPRE, SVIL, CHLSN, THBS1

Column: 41467_2025_55900_MOESM10_ESM.xlsx-B_Contact_eQTL_summary_statis-ENSG_ID
Genes (988): SEPTIN4, CEP85L, BRI3BP, ACOT11, DHRS7, TGFBRAP1, MIX23, DUSP28, ITPR3, NIT2, DUSP18, RPS26, CITED4, IER3, ABR, CENPK, CLEC4G, WDFY2, HSD3B7, LMAN1, IRF2BP2, PID1, TOB1, SCARB1, NKG7, PNPO, HMOX1, ARHGAP24, NR1D2, MAVS, SPI1, GFPT1, RFLNB, KCNMA1, YWHAH, NFATC1, IRAK2, EXT2, NSL1, ALOX5, SERPINB10, ACTA2, SMYD4, NUDT5, P2RX7, ARHGEF10, CTBS, FCN1, UQCRQ, ARPC5L, SSBP3, AP3S2, ST8SIA4, OAT, TMEM51, FLOT1, MIF, ZNF493, TNFRSF21, AP1G1, MAP7, NLRC5, RNF8, RALBP1, CD68, CDCA7, SEMA3C, ENTPD1, AFF3, YWHAQ, GPR160, UPK3A, TCFL5, AK3, CNRIP1, ARMC7, SIGMAR1, MAPK3, MLLT10, EIF2B5, VMO1, RNF5, MTRF1L, ZSCAN2, THBS1, BARD1, LAMTOR5, ACVR1B, CHD7, SRGN, APOL2, FGGY, CCR2, SLC12A9, RBM23, GTF2H1, SLC10A7, GLRX, WHAMM, ZDHHC14, ARFIP1, CTNS, TSEN2, ZNF331, PPP2R5A, TSPAN31, RERE, DRAP1, PTER, PRRC1, PNP, TMEM192, PRMT2, THEMIS2, SLC75A1, MEGF9, CSTA, UGP2, TFPT, HBEGF, MRPL55, PCNT, CAMKMT, PHF1, IL10RB, TSHZ3, UBE2Z, DUSP10, ELMO1, TMEM176A, PEDS1-UBE2V1, SLC1A4, SKIC2, TUBA1A, FCHO2, MARCKS, TYMP, CSE1L, BST1, MAPKAP1, RAB18, SAMD4A, TNPO3, SH3BGRL3, DCXR, KL, NEK1, ATP1B1, C1QB, OVGP1, COG4, ST6GALNAC2, SLC25A37, SAYSD1, MOB3A, EXOSC9, GLMP, HNMT, BET1L, PHTF1, RETREG1, PRIM1, CDK13, ARL6IP5, PAOX, IQCB1, TRIM24, EXT1, CLTB, CYP4F22, MTIF3, ABAT, TIAM1, DRAM2, RINL, MCUR1, SMIM14, NAP1L4, PPP2R2D, DDAH2, ATP5PO, GBA1, SIGLEC7, BCKDHB, RNF40, HSH2D, SLC4A7, DCUN1D3, EZR, UBXN11, ZDHHC7, SYNGR1, CDC23, DPAGT1, RASSF7, PAG1, BBS12, REEP3, DUSP5, PDHX, CD1B, APMAP, PCGF6, RUNX3, ALCAM, PSTPIP1, VIM, LMF2, ANKDD1A, PIGK, ISOC1, PRKD2, ERC1, NRP1, EFTUD2, SLC25A26, SESN3, PSMD9, MGAT4A, SH3BP1, ADAP1, SLC1A5, DGUOK, CLEC1A, CAVIN3, ISCA2, CD81, PSEN1, ETFDH, ETV6, ANXA1, CLEC4D, SUSD1, MAP6D1, CLDN23, ADGRA2, SERPINB2, SYNJ2, ZZEF1, DAPK1, PCNX4, CDC123, KIF13B, P2RY2, C6orf120, FERRY3, GPAT3, SGK1, IRAG2, EIF3K, SPATA13, EBAG9, MTRR, ASPHD2, ADCY9, BAIAP2, SDCCAG8, MSH6, RAB10, PCK2, RPS6KA2, DPH2, NIPAL3, FBH1, TM6SF1, MPP7, RCAN3, NDEL1, FIG4, MYOF, TMED3, TST, RDH13, HEXB, VWA5A, FAN1, CD82, TSEN54, CALML4, SULF2, BTBD1, CEP19, CD9, VNN1, ATP6V1B2, HIP1, SUCLG2, TMEM177, URGCP, HLA-DOB, PIGF, PTK2, TMX1, CSRP1, ARL5A, MICU1, MANBAL, GSK3B, KNTC1, REXO4, ACTR2, FLVCR2, HAUS4, SGCB, ZG16B, MRPS35, CCT6B, CPVL, RCSD1, CDKAL1, TMEM176B, ZNF593, RPL17, ABCF1, SLC35E3, NME1-NME2, MFGE8, PAFAH1B1, DENND1A, PANK2, FGD6, MPC1, FUCA1, VPS41, PLAAT3, COLEC12, COG2, ARRDC5, SZRD1, YIPF1, COPG1, GSTM1, THEM6, LEPR, VAV3, TPM1, MDFIC, CAMK2G, TMEM150A, VAPA, SNTB2, CPQ, LIAT1, HOXB2, RNF144B, MTARC1, RIN3, SLC22A15, CRAT, FDFT1, NDUFB5, AIP, ACO1, ASNS, GBP5, ARHGAP32, PMP22, FRAT1, TRIM8, RNASE2, SP100, MAPK14, VGLL4, ZMYND8, TBXAS1, DAP, BRPF3, SPNS1, GALC, FUCA2, TMTC1, BBS2, TIRAP, PTOV1, MED22, DAB2, TLE5, CMKLR1, OLFM1, CASP1, TCP11L2, CEPT1, ACCS, AGPAT5, FBXO4, LYPLAL1, RAB21, ANGEL2, YIF1B, KCNMB1, GPAM, SIPA1L2, IMMP2L, LASP1, ZFP91, SLC49A3, NUAK2, VAMP8, ADM, BCAT2, CTSS, RYK, MAGEF1, SULT1A1, RMND5A, SEPHS1, PLGRKT, ELAC1, ING1, LARP4B, ARL14EP, KLHL8, RAP2A, CCDC28A, FBXL5, GAA, PIK3CB, WIPI2, SEL1L3, ATL3, DUT, NR2C1, TRPC4AP, FCER1G, CCT2, SYK, PPA1, HECA, SFT2D3, IPCEF1, WWOX, EPC1, DNAAF11, RAB38, KLF11, SFMBT1, GIMAP6, CCNYL1, YBEY, LRRK2, MTSS1, PELI1, DENND3, RASD1, MAP3K8, DHX38, PLXNA1, SHKBP1, FBXO33, CYB5R2, GEMIN4, RNASE3, TPP2, ATP2A3, QKI, VAMP1, FPR3, TMEM109, DHRS4, USP15, SERPINB1, MAT2A, TMEM121B, GTF2B, SRGAP3, HIBADH, NR2F6, NTSR1, OTOF, GDI2, ZNF480, MCOLN2, CAMK2D, APOBR, PADI4, UTP25, CHRAC1, ARSB, WDR45B, CAPNS1, DNAJA4, SEC16A, NFXL1, GNA13, KCTD15, PTGER4, SRC, ALPK1, SFT2D1, NAGK, PLEKHF2, ZNF362, MMP9, ASGR1, PLBD2, FAM162A, ERCC8, NUDT16, GPR183, TMEM70, SLC47A1, EXOSC3, PDE7A, CD1E, FKBP1A, CLEC10A, TRIP6, GOLM1, DGCR8, ZKSCAN3, CAPG, B3GLCT, TRAPPC9, SRPK1, IFITM2, HDDC2, RNGTT, CLIC4, GOLGA8A, C21orf91, VEGFA, APBB3, TP53I3, DENND4C, OSTF1, ASCC2, ACKR3, P2RX4, TSPAN4, MPZL1, TRAF3IP3, ARL1, ARK2N, TNFAIP8, PEMT, NME7, MCUB, ZNF431, LTN1, EHD4, CORO2A, CYB5R3, FSTL3, ASGR2, WDSUB1, RPF2, IFITM3, RAB11FIP4, NUMB, GRAMD4, TM9SF1, SDF4, REEP5, PAQR8, THADA, CD48, LITAF, MGMT, CD79B, LAMP1, AASDHPPT, VRK2, VCL, PRMT6, KDM1A, RAB24, UBR3, CHMP6, CMTM7, DTNBP1, LAMTOR1, CLK4, PEA15, PGPEP1, PRDM4, RAC1, PPARG, MYBPH, LRRCC1, ZNF626, EML4, RC3H2, LBHD1, SMYD3, ADO, PAPLN, ADGRE2, BCAT1, HSBP1, MAP4K4, OPA3, FZD1, NIPSNAP2, OGDH, ZNF613, GRB2, LPL, B3GNT5, CGAS, NICN1, CAMK1D, IFNGR1, CETP, GNG7, ZDHHC17, LTB4R, TOP3B, LSM6, RIOK2, CDC42BPB, ITGB5, CALCRL, PHYH, SLC66A2, OPTN, RUSC2, NFU1, HPSE, MLKL, CEBPB, GPRC5C, SLC36A1, PAPSS1, ANGEL1, ZCRB1, BAMBI, NFATC2IP, COA1, SLC2A9, ELOVL5, ARPIN, WWP2, NIBAN1, PSMD3, MEF2C, SLC25A29, ASCL2, ZNF641, SCLY, PIGC, INTS8, ADCK1, PKP4, NCOR1, EIF2B1, CD86, E2F3, ACP3, COG6, NINJ2, SNRPN, SLC2A5, FMO4, NUDT2, SLC25A19, ARHGAP15, C16orf86, IL1RN, SLC2A14, SNX21, TMEM144, GCN1, PHF11, GABARAPL1, PLBD1, HDHD5, ZNF547, SVIL, GGPS1, LCP1, CYP1B1, ETFB, ANKRD16, FAM110B, SLC45A4, ADAT1, MRFAP1L1, PLOD1, ATOH8, ATP2C1, SUMF1, NET1, ADSS2, RPL13A, NCAPG2, DAGLA, CAST, TLR5, OSCAR, PIGZ, SLC67A1, COQ2, TCIRG1, DPY30, SLC2A3, TMEM71, NCAPD3, LILRB1, DDR1, GASK1B, THYN1, AIMP2, ERP27, FAM185A, NOPCHAP1, LHPP, CCL2, SLC6A12, CEP152, SRP19, LXN, ABHD2, SHLD1, GINS3, STK32B, WFS1, APCDD1, F11R, NFE2L3, STX8, NGLY1, MAF, CDCA7L, CYFIP2, EIF4E3, DHRS12, ANPEP, TRIP11, ATRN, DOP1B, ITPR2, VPS26B, ST6GALNAC3, MRM3, FLNB, AK2, CYP2S1, FCER2, IRAG1, CDC26, CC2D1B, FEM1C, SPSB1, PWP1, NDRG1, ECI2, AP4E1, AHR, GBE1, FBXW2, LST1, CD1C, MCTP1, SLC29A3, ASB1, DCAF12, CPD, CDV3, CERKL, NRBP2, ATP13A2, CAPZB, NFKBIZ, EXOC4, BCL2L11, SLC20A1, LPAR1, PAM, PARP10, SELENOW, STOML1, NAAA, EAF2, UVRAG, LRIG1, CELF2, PDE8B, GYPC, ANXA11, CPNE3, MAPK9, SLC2A8, CTSC, IAH1, CHCHD3, FSCN1, E2F6, SEC23B, USP39, LSMEM1, LRPAP1, MLEC, TSEN15, ZYG11B, SWAP70, CHST2, L3MBTL3, DPYD, HM13, CD209, CTSB, MTMR11, HNRNPH1, ADAMTSL4, GOT2, RBM47, PIGX, FARSA, GIMAP5, SEMA4D, CRIPT, MPST, GSTM4, ARL2BP, CNST, PRICKLE1, SLC38A10, FAAP20, PTK2B, UBA52, SRPRB, SNAP29, NPHP3, AMFR, RAD50, SSBP1, KANK1, CARD8, STEAP3, NOXA1, VSTM1, LNPK, RAB5IF, PCCB, DPEP3, BCCIP, GORAB, C9orf72, SLC35F2, CPAMD8, YY1AP1, ST6GAL1, MCOLN1, PIGN, AXIN1, POC1B, FTH1, ARHGEF3, TOMM20, ZNF586, SSR1, CFAP119, SQOR, GADD45G, ATP9B, RRP7A, CHCHD5, SSR3, LRPPRC, YWHAG, TOM1L2, MADD, IDUA, LTA4H, PCED1B, NAPSA, IFT38, ABCF2, TAPBP, GNLY, ARHGAP22, SIN3B, TMEM158, SARM1, DCP2, CHST13, BMP2K, C1orf115, WRNIP1, TBC1D4, MS4A6A, FADS1, FCRLB, RFC3, CDK5RAP3, CSGALNACT1, DNAJB1, ECHDC1, DDX18, MYOM1, XKR8, SH3PXD2A, EDEM2, HES4, FXYD5, ATP5IF1, TSPAN9, LHFPL6, TMED10, SERPINB8, EID2, TMEM127, ZNF518B, MAP3K20, RNF14, HSPA1B, EIF4E2, ME1, SH3RF1, DDX17, HSD17B11, IGFBP7, RASSF4, USF1, POLR3K, RSL24D1, TMEM230, CALCOCO2, MTAP, MGLL, POLR2D, ABCC4, GLB1, CHRNA2, CHLSN, CCND2, OSBPL2, EEF2KMT, MTPN, TRAPPC5, MSR1, CBX5, GCH1, UPF3A, ATP6V1E1, LAMB2, PEX7, NRG1, CLIP4, RXYLT1, KCNK13, CDKN2AIP, MCEE, NAPRT, FCGR2A, CACNA2D3, GIMAP7, RILPL2, ID2, ABCB9, RNASE6, DEF8, TPK1, MSI2, ZNF503, CBX3, CELA1, SETMAR, THOP1, DTD1, ALDH1A1, INVS, VPS37C, GLCE, RPS6KA4, PTPRE, BIN1, PIAS4, LPIN1, RBM33, FAM50B, ZSCAN18, TFDP1, SMARCAD1, FIBP, SHROOM1, ERCC2, MR1, SOX15, FLCN, CLEC7A, SFTPD, BRD7, NDUFC1, SEMA4A, YBX3, INF2, CITED2
